Source: Rummagene, which extracts columns of genes from supplementary tables. Genes are given as human symbols even where the study used another organism, and not in the table's order.

Genes (15): SMURF2, FAT4, DSCAM, NRAS, AGBL4, EPPK1, SMARCA4, INTS1, FURIN, KMT2D, LRRC43, BCOR, KRT28, NCOR1, KDM6A
Column: 12885_2025_14711_MOESM2_ESM.xlsx-TableS4-Unnamed_7

Genes (14): GPR161, PTCH1, JUN, SNAP91, TTC21B, ZP1, RHBDF2, ADGRG6, TP53, NUP133, AFF4, SEL1L2, TTC34, MAP3K21
Column: 12885_2025_14711_MOESM2_ESM.xlsx-TableS4-Unnamed_20

Genes (30): RHBDF2, TTC21B, KRT28, EPPK1, ADGRG6, NCOR1, AGBL4, ZP1, TTC34, FAT4, BRAF, SEL1L2, GPR161, TP53, NRAS, JUN, LRRC43, SNAP91, FURIN, BCOR, PTCH1, INTS1, DSCAM, NUP133, KDM6A, AFF4, KMT2D, SMARCA4, SMURF2, MAP3K21
Column: 12885_2025_14711_MOESM2_ESM.xlsx-TableS5-Gene

Genes (39): BRAF, CDH1, CDX2, RHOA, TP53, ARID1A, SMAD4, EGFR, ERBB3, CTNNB1, FGFR2, BAP1, MLH1, MYCN, RHEB, ABL2, MPL, NF2, BRCA1, ARAF, FBXW7, AR, SETD2, KDM5C, NF1, GNAQ, PDGFRA, VHL, ERBB2, CDK12, ALK, JAK2, EZH2, CCND1, PIK3CA, BRCA2, HNF1A, KDM6A, FGFR3
Column: 12885_2025_14711_MOESM2_ESM.xlsx-TableS6-gene

Genes (18): KRAS, ALK, FGFR1, RHOA, BRCA1, TERT, BRAF, PTPN11, CTNNB1, PTCH1, TP53, IDH1, H3-3A, NF1, FBXW7, EGFR, ATRX, MYCN
Column: 12885_2025_14711_MOESM2_ESM.xlsx-TableS8_Targets-Gene_target

Genes (111): PLCB4, NOX5, DCHS2, SLC12A4, AQP1, PDZRN4, ABCB7, MAP3K13, SLCO1B1, ASXL3, SPX, BRAF, MYH14, SLC51A, MYCN, RUNX1, TCERG1L, ARL6IP6, SLC39A4, TUBGCP3, PKD1L2, MYO7B, LMTK1, ATP12A, SPAG17, ARL13B, PLXND1, LAMTOR4, ALK, RHOA, BIRC7, GCC2, NET1, TP53, MATK, ABCD3, CD300H, FGFR1, CSNK1A1, RAB33A, BCAR3, ARHGEF38, RFX4, ADGRB3, LYSMD2, OBSCN, ANP32B, KMT2C, PTPN11, GPM6B, ENGASE, FBXW7, KMT2D, KIR3DL3, ARL8A, SYNRG, NUP58, SENP6, COL5A2, ATP2B2, EGFR, ZNF501, COL19A1, CTNNB1, EHBP1L1, VSIG4, SLTM, NSUN3, ARVCF, TIMELESS, POTEA, PREX1, ACSS3, BNIP3L, CDC20B, RADIL, TSPAN31, IL2RG, KRAS, GON4L, TTC38, ITPR2, MUC16, SATB2, NHLH2, OR2M5, CD163L1, CRELD2, SIPA1L2, MGRN1, HLA-DQB2, BRCA1, C1QTNF1, FAH, DDX3X, WDFY3, RABAC1, ANKRD13C, LRFN5, SEPTIN3, POLN, CCDC88C, WDR36, APC, NF1, TERT, COQ3, PCGF3, TSHZ3, KMT2E, IDH1
Column: 12885_2025_14711_MOESM2_ESM.xlsx-TableS10_LB001-gene

Genes (111): ALK, CES2, CRYZL1, IKZF4, CNKSR2, CFDP1, DCTN1, RNF38, CAPN8, IQGAP3, NF1, MNDA, FGFR1, LRRC43, C22orf42, CHD8, NFIL3, NEB, CDON, RAVER1, NCAPD3, CACNA1A, FAXDC2, RHOA, RAB5C, COL4A1, CAMSAP3, KATNAL2, GUCY1B1, BLTP2, MAP7D3, SLC4A8, TAOK3, BPIFB1, SMARCA1, FURIN, CNTNAP1, MGAT5B, KPNB1, SLC4A2, ZNF318, KALRN, CNTN4, DOK6, ABCC12, TRPC1, COL6A1, CNTN2, PAPPA2, ARMH3, TMCO6, PLCG2, BRCA1, CCDC150, SPTB, SUMO1, FCRL1, PKD2, NOS1, ARRB2, COL9A1, FIGNL2, LEF1, DIXDC1, SPATA13, FADS1, WTIP, GANC, HIBADH, NUSAP1, OR6C3, IDH1, CTNNB1, KRAS, ROS1, MARVELD2, PTPN11, FBXW7, REEP6, PELP1, RGS10, VPS13A, ENDOU, SANBR, PTCH1, MALRD1, LSMEM2, CFAP20DC, VLDLR, PELI3, PCIF1, KMT2D, EI24, IL1R1, MYCN, PCYT2, ADAMTS18, RUVBL1, ZNF76, EGFR, KLHL15, SPATA31A6, CSNK2A1, SLCO1C1, ACTR5, PTPN13, SH2D4A, BRAF, AGPS, TP53, TERT
Column: 12885_2025_14711_MOESM2_ESM.xlsx-TableS10_LB003-gene

Genes (42): EEF1A2, FBXW7, VPS13C, MYCN, PTCH1, NCOA5, TERT, CTNNB1, CADPS, GLIS2, MAP3K15, TTC34, PABPC1, GEN1, UBALD2, IDH1, CENPI, CYP17A1, KRAS, AASS, NOP53, MYO1H, COX18, ACTR3B, HID1, TP53, TJP3, FGFR1, NF1, AP3D1, TFR2, PTPN11, BRCA1, EGFR, ZNF329, ALK, COL27A1, OR1E2, MOGAT3, BRAF, RHOA, PRUNE2
Column: 12885_2025_14711_MOESM2_ESM.xlsx-TableS10_LB004-gene

Genes (69): SEC31B, RHOA, VPS9D1, IGSF23, TMEM131L, SLC38A7, KNDC1, PLXNA2, ALK, IDH1, SOBP, CARD19, RHBDF2, PTPN11, IGSF11, FBN1, SPMAP2, KMT2A, PPARA, SEMA3A, SEMA5A, ROS1, COX18, CTDNEP1, OBP2A, IGSF10, CFAP54, EGFR, HIPK4, EOMES, TJP2, SAMM50, FBXW7, TRAPPC11, KIAA0319, BRCA1, IL12B, POLE, CLCN7, TP53, TERT, TTBK2, NOL8, SLC4A3, PIWIL3, EIF2B2, SEMA3D, DDX60, TMF1, MFNG, ZC3H12C, FGFR1, HSF2, RBMS3, INHBC, MYCN, AQR, CINP, TMEM151B, NF1, HIKESHI, TFEC, BRAF, PELP1, TET3, SH2B1, CTNNB1, BCLAF1, KRAS
Column: 12885_2025_14711_MOESM2_ESM.xlsx-TableS10_LB005-gene

Genes (110): CLASP1, OR1L8, BPIFC, AGAP6, FILIP1, ZNF687, CACNG7, IGFN1, OR5AP2, DUSP4, TERT, TUT1, LRRC56, IFT74, RIMBP2, MYCN, PPP4R3B, LPCAT2, RORC, FOXD4L3, LRTM3, C1orf87, PKP2, NUTM2A, SLC30A3, SULF1, RBFOX1, VPS50, ZNF805, INSL6, HLA-DQA1, CSGALNACT2, FEZ1, PRKCE, BRCA1, NF1, L3MBTL4, WNT3A, TCAF2, FGFR1, ITLN1, ALK, TEDDM1, EHD4, NSUN7, MAN2A2, AP1G1, RWDD2B, PTPN11, TP53, CTNNB1, SHPRH, CACNA1S, MET, CCDC187, KRAS, RSPH10B2, ZSCAN12, SH3GL2, RAPGEF6, TLR1, CMC1, ATP6V0E2, RYR1, PKP1, FRMPD1, EXD3, AHNAK2, HDAC9, OR11H7, VAX1, COL5A1, MAP7D1, KPNA6, MUC2, THAP8, FER1L6, HECW2, DNAH2, FBXW7, SH3GL1, TBC1D23, IDH1, ACACA, RNF13, OR8G5, MAGEC2, BRAF, RDH8, RHOA, MUCL3, ERAP1, MRPL16, ITGA11, CLDN16, MORF4L1, CYP2B6, PHF13, ESRRG, RFPL4AL1, EGFR, SMURF2, LYPD8, ADCY4, ADAMTS12, TUT7, FBN3, CROCC, RGPD8, ZNF717
Column: 12885_2025_14711_MOESM2_ESM.xlsx-TableS10_LB006-gene

Genes (117): FSD1L, EZHIP, FCGBP, DLC1, ADAM17, FER1L6, APOA5, PCDHGA11, ITGA2B, TP53, ATXN7L3, TGM3, FDFT1, RHOA, ABCB9, KRAS, MAST4, SPATA16, MED13L, TERT, BAG6, ATXN3, CDK5RAP2, IL20, DNAH11, SPTLC3, MACROD2, TNN, RUSF1, ERLEC1, EP400, GRIN3A, RGPD4, ITPKB, EMD, CFTR, HTR3B, IL1RAPL1, CTNNB1, SRRM2, ENPEP, QSOX2, TNNI3, ADAMTS18, DYNC2H1, MYCN, LMNA, CD22, MFSD2B, DYSF, RADX, FBXW7, EGFL6, MCM2, EGFR, BATF, DACH2, EYS, HDAC4, CCR2, HCFC1, ACE, RHO, PTPN11, NF1, CGA, LZTS3, BRAF, LTBP4, FGFR1, SUV39H1, PRKAR2A, POLD1, ADGRA1, CREB3, CARD10, FGF1, SERGEF, CHSY3, TEX13C, COL6A1, BRCA1, ALK, ANKRD17, IDH1, GREB1, DGKK, NLGN4X, MUC2, ESF1, NTRK3, CD209, MCM3, GRM7, ANKRD13D, PRRC2C, ARHGAP22, HNRNPA1, CASKIN1, CDKL5, CRB1, ANKRD2, KNDC1, SH2D4B, BACE2, ST3GAL5, CD3G, CYFIP1, RDX, MIER1, EIF2AK4, PPFIA4, FAR2, SPANXN2, BRCA2, DNAH3, HUWE1
Column: 12885_2025_14711_MOESM2_ESM.xlsx-TableS10_LB007-gene

Paper: PMC12374395
